Source: Rummagene, which extracts columns of genes from supplementary tables. Genes are given as human symbols even where the study used another organism, and not in the table's order.

Genes (29): ABCG1 AKR1B10 AKR1C1 AKR1C2 AKR1C3 BHLHE41 CAMK2N1 CRACDL CXCL5 DDIT4 G0S2 GALC GJB2 GNG12 IGF2 LCN2 LMO4 LYZ MGST1 NEO1 NUPR1 PHGR1 PRKD3 QPCT SPRED1 ST6GALNAC1 TESC TMEM45B UGT8
Column: 13059_2015_705_MOESM2_ESM.docx-0-Gene

Genes (29): AKR1B15 CAV1 CCL20 CD24 CEACAM5 CKMT1A DDIT3 DKK1 FLRT3 HOPX HTRA1 IQGAP2 ITGB8 KCNJ8 KLK7 LEF1 LXN ODAM PPARG PRKACB PRSS1 SCIN SNTB1 SPICE1 SPTSSB TFPI TIMP3 TSC22D3 ZIC2
Column: 13059_2015_705_MOESM2_ESM.docx-0-Gene_1

Genes (62): ADAMTS6 AGR3 ALDH1A1 AQP5 CAT CCDC198 CEACAM1 CLEC3A CLGN CMPK2 COL9A3 CPVL CSPG4 CXCR4 DEPTOR DNAH2 DPYSL2 EGR1 ERBB3 FABP6 FILIP1L FOS FRY GBP2 GJB1 IDH1 IFITM1 IFT22 IGF2 ITGAM ITGB8 KCNH2 KLK11 LAMP3 MAP2K6 MMP13 MYLK NFE2L3 NIBAN1 NNMT NOX1 NUPR1 PAPSS2 PBX1 PDK4 PDZK1 PECR PITX2 PLEKHB1 SERPINA3 SH3BGRL SLC12A2 SLC5A1 TBXAS1 TEAD2 TESC TGFBI TGM2 TNFSF10 TRIM22 VNN1 XAF1
Column: 13059_2015_705_MOESM4_ESM.docx-0-Gene

Genes (58): ADD3 AIRIM AKNA ANXA9 ARL4C ARL6 ASPH CA12 CAPN12 CEMIP CFAP36 CFTR CLRN3 CRIPTO CYP2B6 DEPDC7 DHRS9 DKK1 DST EMP1 ETS1 FGFR2 GALNT12 GATA2 GEM GREP1 GSAP GULP1 HBB HBEGF HCFC2 HMGA2 IL1RN ITPR2 LARP6 LIME1 LIMS2 LXN LYPD6B NR0B2 PDE9A PLXND1 QPRT RABGAP1L RAD18 SEC16B SERPINA1 SERPINA5 SFT2D3 SLC44A3 SPRR1B STX1A TCTN1 TSPAN6 XKRX ZNF185 ZNF529 ZNF611
Column: 13059_2015_705_MOESM4_ESM.docx-0-Gene_1

Paper: PMC4499915
